Paper: PMC6281667
Gene lists read by software from the paper's tables and supplementary files (Rummagene). Names were converted to human gene symbols, whatever the organism studied; row order is not kept.

Column: 41419_2018_1223_MOESM2_ESM.docx-0-Gene_Name
Caption: Supplementary figure legends
Genes (10): ANGPTL2 CDKN2A FGF2 GAPDH IRF3 KITLG LRIG1 NR4A2 RIPK1 TJP1
